Paper: PMC12517242
Gene lists read by software from the paper's tables and supplementary files (Rummagene). Names were converted to human gene symbols, whatever the organism studied; row order is not kept.

Column: ECI-55-e70083-s001.docx-0-PRIMER_PAIR
Genes (6): RPL13, IL6, ICAM1, CCL2, CXCL8, VCAM1

Column: ECI-55-e70083-s001.docx-6-Gene
Genes (156): TBK1, CAMK2A, JUN, PLCB3, LY96, RAP1B, ATF4, AKT3, HSPA1L, CALM2, CD36, IFNA21, HSPD1, IRF7, TNFSF10, ABCG1, CYP1A1, PPARG, PLCB4, NCF2, VCAM1, MMP1, LDLR, APOA4, CALM1, CASP1, ICAM1, DDIT3, RELA, PTK2, CASP3, CAMK2G, APOB, CASP7, TLR2, NRAS, CYP2A7, MAPK14, POU2F3, SOD2, NCF4, AKT1, STAT3, CYCS, ARHGEF1, PIK3CA, LBP, IL1B, BCL2L1, SELP, FOS, IRAK1, IFNA13, NFATC2, HSPA2, CYP2J2, IL12B, TICAM2, IFNA2, IFNA6, CXCL3, PDPK1, HSPA1A, NCF1, PIK3CD, TIRAP, IFNA16, MMP9, RHOA, MAPK8, PLCB2, TNFRSF10A, PLCG1, IFNA8, CAMK2B, MAPK3, MAP3K7, RXRA, NOS3, MIB1, PPP3CC, SELE, MAP2K7, MMP3, BCL2, IKBKG, VLDLR, EIF2S1, IFNA17, TNFRSF1A, RAC1, VAV1, ROCK2, CCL3L1, CAMK2D, CASP6, PRKCA, APOA1, CALML5, NLRP3, XBP1, IFNA4, MYD88, IL12A, ITPR1, AKT2, MAPK13, PLCB1, IRF3, KRAS, IFNA10, RXRB, EIF2AK3, MAPK9, CALML4, MIB2, IL18, CYP2C9, HSPA4, PIK3R3, PIK3R1, CD40LG, CD14, MAP2K6, PPP3CB, CALM3, CXCL1, BAD, CALML3, HSP90AB1, MAPK12, HSP90B1, TRAF6, CYBA, CYBB, TRAF3, HSPA6, MAPK10, HSPA1B, MAP2K3, RXRG, BAX, FASLG, NFKB1, CD40, CASP9, TNF, AGER, BID, PYCARD, IFNA1, NFKBIA, CDC42, HSP90AA1, IFNA14, HSPA8
